Gene lists read by software from the paper's tables and supplementary files (Rummagene). Names were converted to human gene symbols, whatever the organism studied; row order is not kept.

Genes (38): AKT3, ANK2, AP1S2, ASPN, CALD1, CDK14, CEP170, CHN1, COL15A1, EFEMP1, ELMO3, EPS8L1, ESRP1, FA2H, FBN1, FLI1, FXYD3, GMDS, GRHL2, INAVA, JUP, KRT18, KRT19, KRT8, LAD1, LLGL2, LSR, MLPH, MUC1, PKP3, RAB25, SDC4, SPAG1, ST14, STYK1, TPD52, TRPM4, TUFT1
Column: pnas.2308635120.sapp.pdf-0-CBLC

Genes (5): CD274, HAVCR2, LAG3, PDCD1, TIGIT
Column: pnas.2308635120.sapp.pdf-21-CTLA4

Genes (18): ADAM8, AMPD3, AREG, CLDN7, DAPP1, FGFBP1, LAD1, LAMA3, LAMC2, MAOA, MST1R, PRSS22, SACK1A, SDR16C5, SEMA4B, SH2D3A, TGFA, TMEM45B
Column: pnas.2308635120.sapp.pdf-24-RDI

Genes (23): ARRDC1, BICDL2, CBLC, CLDN4, DDR1, EPS8L1, F2RL1, GJB3, LPAR2, LSR, MACC1, MARVELD2, OSBPL2, PKP2, PKP3, RAB11FIP1, RASSF7, SH3YL1, SOWAHB, SSH3, ST14, TMEM139, TPRG1L
Column: pnas.2308635120.sapp.pdf-24-KRAS_sig

Genes (23): ADGRL2, ATP8B2, C1R, CRISPLD1, DENND5A, FHL1, GNG11, GSTA4, MYL6B, NAP1L2, NR2F1, PMP22, POGLUT2, PRKD1, SELENOM, SLC47A1, SMARCD3, SRPX, TCEAL3, TFPI2, TTC28, TUBA1A, VIM
Column: pnas.2308635120.sapp.pdf-24-RSK_sig

Genes (43): ADIPOR1, AKT1, ALDOA, ARHGEF16, ATP6AP1, ATP6V0B, ATP6V0C, ATP6V1F, BIK, BSG, CDK16, CIB1, CORO1B, CTSA, CYB561, DDR1, DHCR7, DUSP10, GPI, HNRNPAB, KCTD5, KRT8, LASP1, MRPS7, MVK, NECTIN2, PFKL, PMPCA, POR, PPP2R1A, PPP4C, PRKCD, RGL2, SPINT1, SYNJ2BP, TJP3, TMED10, TNFRSF12A, TOLLIP, TSPAN1, TUBB4B, UBE2M, YWHAB
Column: pnas.2308635120.sapp.pdf-24-AKT_sig

Genes (118): ADCY1, ADCY2, ADCY3, ADCY4, ADCY7, ADCY9, ADORA2B, ADRA1A, ADRA1B, ADRA1D, ADRB1, ADRB2, AGTR1, ATP2A1, ATP2A2, ATP2A3, ATP2B1, ATP2B2, ATP2B4, AVPR1A, BDKRB1, BDKRB2, BST1, CACNA1A, CACNA1B, CACNA1C, CACNA1D, CACNA1E, CACNA1F, CACNA1G, CACNA1H, CACNA1I, CALM1, CALM2, CALM3, CALML3, CALML6, CAMK2A, CAMK2B, CAMK2D, CAMK2G, CAMK4, CD38, CHP1, CHRM3, CHRM5, CHRNA7, CYSLTR1, CYSLTR2, DRD1, DRD5, EDNRA, EDNRB, EGFR, ERBB2, ERBB3, ERBB4, F2R, GNA11, GNA14, GNA15, GNAL, GNAQ, GNAS, GRIN1, GRIN2A, GRIN2C, GRIN2D, GRM1, GRM5, GRPR, HRH1, HRH2, HTR2B, HTR6, HTR7, ITPKA, ITPKB, ITPR1, ITPR2, ITPR3, LHCGR, LTB4R2, MYLK, MYLK2, MYLK3, NOS2, NOS3, NTSR1, OXTR, P2RX1, P2RX2, P2RX4, P2RX5, P2RX6, P2RX7, PDE1A, PDE1B, PDE1C, PDGFRA, PDGFRB, PHKA1, PHKA2, PHKB, PHKG1, PHKG2, PLCB1, PLCB2, PLCB3, PLCB4, PLCD1, PLCD3, PLCD4, PLCE1, PLCG1, PLCG2, PLCZ1, PLN
Column: pnas.2308635120.sapp.pdf-24-Ca2_sig

Genes (57): H2BC21, HDAC2, HDAC3, HDAC4, HDAC5, HDAC6, HDAC8, HIF1A, HORMAD1, HSPA4, HSPA8, IFIT2, INTS8, IVNS1ABP, KMO, LARP1, MAP2K6, MCM6, MSL1, MYC, NASP, NCOA3, NR2F6, NXF1, OPN3, PLCXD1, PTTG1, RB1, RBL1, RBL2, RPL37, RSRP1, SEPHS1, SKP1, SKP2, SLBP, SLC1A3, SLC39A10, SMAD3, SMAD4, SORBS2, TFDP1, TGFB1, TGFB2, TGFB3, TMED7, TRMT2A, TSC22D1, UBE2D3, UBE2F, UNG, XBP1, XPR1, ZCCHC14, ZNF248, ZNF367, ZRANB2
Column: pnas.2308635120.sapp.pdf-24-Cell_cycle_G1_Cell_cycle_G1_S

Genes (56): ABCC5, ACTR2, ARF1, ASF1B, ASIP, ATAD2, ATM, ATR, BRCA1, CCNH, CDC45, CDC7, CDH24, CDKN2AIP, CENPQ, CENPU, CHEK1, CPLANE1, DHFR2, E2F8, EFHC1, ELOA, EP300, EXO1, EZH2, GADD45A, H2AC6, H4C3, HELLS, HSPB8, IER5, LIPH, MASTL, MCM10, MCM3, MCM7, MCM8, MCM9, MDM2, ORC2, ORC3, ORC4, ORC5, ORC6, PRKDC, RAD54L, RFC2, RHPN1, RRM2, SH3GL2, TFDP2, TOPBP1, TP53, USP1, WDR90, ZBTB17
Column: pnas.2308635120.sapp.pdf-24-Cell_cycle_S

Genes (118): ANKRD36C, ARHGAP11A, ARHGAP11B, ARHGEF39, ARL4A, AURKB, BIRC3, BRD8, BUB1, BUB1B, BUB3, CASP3, CCDC107, CCN4, CCNA2, CCNF, CDC25B, CDC25C, CDCA2, CDCA5, CDCA8, CDK1, CDKL5, CDKN2C, CENPL, CIP2A, CKAP2L, COQ6, CYP4V2, DCTPP1, DNMT3B, ESCO2, ESPL1, FANCD2, FANCI, FZR1, GAS1, GCLM, GOLGA8A, H1-0, H2AX, HJURP, HLA-DRA, HMGB2, HP1BP3, HSPA2, IL6, INSIG2, IQGAP3, IRAK1, KIF11, KIF23, KIFC1, KLF6, KLF9, LTBP3, MAD2L1, MELK, MEPCE, MGAT2, MIS18BP1, MND1, MPEG1, MSH5, NCAPH, NDC80, NEIL3, NFE2L2, NLRP2, NNMT, NUSAP1, PCBP1, PIF1, PLK1, PNRC2, POLQ, PSRC1, RAD51AP1, RGS3, RHNO1, RHOBTB3, RIDA, RUMY1, RUMY2, SACK1D, SAP30, SCYL1, SKA3, SREK1, STAT1, STAT5B, STIL, STK17B, SUCLG2, TIMP1, TOP2A, TRIP13, TTK, TUBA1A, TUBA3D, TUBA4A, TUBB, TUBB2A, TUBB4B, TUBD1, UBE2C, UBE2T, VPS25, WSB1, YEATS4, YWHAB, YWHAE, YWHAG, YWHAH, YWHAQ, YWHAZ, ZC3H3, ZWINT
Column: pnas.2308635120.sapp.pdf-24-Cell_cycle_G2

Genes (50): ASXL1, ATL2, BMP2, BORA, BTNL9, CCNA1, CCNB1, CCNB2, CCNB3, CDC23, CDCA3, CDK7, CENPA, CHEK2, CIT, CKAP2, CKS1B, CNTROB, CTNNA1, EIF5A2, FOXM1, GABPB1, GADD45B, GADD45G, GAS2L3, HINT3, JPT1, KIF14, KIF20B, KPNA2, MAD1L1, MAD2L2, MKI67, PBK, PPP1R10, RANGAP1, RCAN1, RRP1, SFN, SGCD, SGO2, SHCBP1, SMC3, SMC4, SPDL1, SRSF3, TACC3, TTC38, WEE1, WEE2
Column: pnas.2308635120.sapp.pdf-24-Cell_cycle_G2_M

Genes (80): ADH4, AHI1, AKIRIN2, ANLN, ARL6IP1, AURKA, BIRC2, BIRC5, BTBD3, CDC14A, CDC14B, CDC20, CDC27, CDH1, CENPE, CENPF, CEP20, CEP55, CEP70, CKAP5, CKS2, DEPDC1, DEPDC1B, DLGAP5, DNAJB1, ECT2, EEIG2, ERN2, FAM216A, G2E3, GCSAM, GPSM2, GTSE1, HBG2, HMG20B, HMGB3, HMMR, HSPA1L, IDO1, IL7R, INPP5K, KBTBD2, KIF2C, KIF5B, KNSTRN, LBR, LMNA, LRRC17, MAPK13, MCM4, MEN1, MZT1, NDE1, NEK2, NUF2, NUP35, OLR1, PCF11, PIMREG, PLEKHG4B, PRC1, PSMG3, PTTG2, PWP1, RAD21, RAD51C, RAN, SELENON, SFPQ, SLC17A2, SMTN, SPAG5, SRD5A1, STAG1, TBC1D8, TPX2, UBE2S, USB1, ZC3HC1, ZNF521
Column: pnas.2308635120.sapp.pdf-24-Cell_cycle_M

Genes (29): ABHD4, AHNAK2, AKR1B10, ANXA4, ANXA8, ASS1, CCNG2, CTSH, EPB41L1, FXYD3, FZD5, H1-2, H2AC6, H2BC21, H2BC5, H3C10, HCFC1R1, IRF7, MAOA, MUC1, PELI1, PPL, PSMB10, S100P, SCNN1A, SELENBP1, SOX4, TJP3, ZNF117
Column: pnas.2308635120.sapp.pdf-24-EGFR_sig1

Genes (56): ACP5, ACSL1, ADCY9, ALDH6A1, AOPEP, BCL6, BDH2, CALCOCO1, CBLB, CD74, CDK19, CEBPD, CEP68, CLDN3, CPD, CYP1B1, DEPTOR, DPYD, DRAM1, EDIL3, EPHX1, FTH1, GLUL, GPNMB, GPX3, GSN, HEG1, HLA-DMA, HMOX1, ID2, ID3, KLHL24, LIMCH1, LXN, MAN1A1, MXI1, NEBL, NUPR1, PBX1, PBXIP1, PDCD4, PIK3IP1, PIK3R3, PROS1, RAB15, ST6GALNAC2, SYNE2, TBC1D9, TMT1A, TPP1, TRIM2, TSC22D3, VAV3, VPS13C, WDR45, YPEL5
Column: pnas.2308635120.sapp.pdf-24-EGFR_sig2

Genes (50): ABHD11, AGR2, ARHGAP32, BCAS1, CBLC, CEACAM1, CLDN4, CLDN7, ELF3, ELMO3, EPCAM, EPS8L1, EPS8L2, ESRP1, ESRP2, EXPH5, F11R, FA2H, FXYD3, GMDS, GRHL2, INAVA, JUP, KRT18, KRT19, KRT8, LAD1, LLGL2, LSR, MLPH, MST1R, MUC1, NQO1, PKP3, PRSS8, PTK6, RAB25, RAPGEFL1, S100A14, S100P, SDC4, SLC44A4, SPAG1, SPDEF, SPINT2, ST14, STYK1, TPD52, TRPM4, TUFT1
Column: pnas.2308635120.sapp.pdf-24-EMT_sig1

Genes (50): AKT3, ANK2, AP1S2, ASPN, CALD1, CDK14, CEP170, CHN1, COL15A1, CYP1B1, DDR2, DSE, ECM2, EFEMP1, FAP, FBN1, FERMT2, FLI1, FSTL1, GIMAP6, GREM1, GUCY1B1, HEG1, IGFBP5, JAM3, KCNJ8, MAFB, MAP1B, MS4A6A, NAP1L3, NUAK1, OLFML3, PLXNC1, RECK, RUNX1T1, SACS, SDC2, SLIT2, SPARCL1, TNS1, TRPC1, TUBA1A, VCAN, VIM, WIPF1, WWTR1, ZCCHC24, ZEB1, ZEB2, ZFPM2
Column: pnas.2308635120.sapp.pdf-24-EMT_sig2

Genes (118): ACP1, AIMP2, AP3S1, APEX1, BUB3, C1QBP, CAD, CANX, CBX3, CCNA2, CCT2, CCT3, CCT4, CCT5, CCT7, CDC20, CDC45, CDK2, CDK4, CLNS1A, CNBP, COPS5, COX5A, CSTF2, CTPS1, CUL1, CYC1, DDX18, DDX21, DEK, DHX15, DUT, EEF1B2, EIF1AX, EIF2S1, EIF2S2, EIF3B, EIF3D, EIF3J, EIF4A1, EIF4E, EIF4G2, EIF4H, EPRS1, ERH, ETF1, EXOSC7, FAM120A, FBL, G3BP1, GLO1, GNL3, GOT2, GSPT1, H2AZ1, HDAC2, HDDC2, HDGF, HNRNPA1, HNRNPA2B1, HNRNPA3, HNRNPC, HNRNPD, HNRNPR, HNRNPU, HPRT1, HSP90AB1, HSPD1, HSPE1, IARS1, IFRD1, ILF2, IMPDH2, KARS1, KPNA2, KPNB1, LDHA, LSM2, LSM7, MAD2L1, MCM2, MCM4, MCM5, MCM6, MCM7, MRPL23, MRPL9, MRPS18B, MYC, NAP1L1, NCBP1, NCBP2, NDUFAB1, NHP2, NME1, NOLC1, NOP16, NOP56, NPM1, ODC1, ORC2, PA2G4, PABPC1, PABPC4, PCBP1, PCNA, PGK1, PHB1, PHB2, POLD2, POLE3, PPIA, PPM1G, PRDX3, PRDX4, PRPF31, PRPS2, PSMA1
Column: pnas.2308635120.sapp.pdf-24-MYC_sig

Genes (118): ABL1, ABL2, AKAP5, ARHGAP39, CAP1, CAP2, CASC3, CDC42, CLASP1, CLASP2, COL4A5, CUL2, CXCL12, CXCR4, DAG1, EIF4A3, EIF4G1, ELOB, ELOC, ENAH, ETF1, EVL, FAU, FLRT3, GPC1, GSPT1, GSPT2, HOXA2, ISL1, LDB1, LHX3, LHX4, LHX9, MAGOH, MAGOHB, MSI1, MYO9B, NCBP1, NCBP2, NCK1, NCK2, NRP1, PABPC1, PAK1, PAK2, PAK3, PAK4, PAK5, PAK6, PFN1, PFN2, PPP3CB, PRKACA, PRKACB, PRKACG, PRKAR2A, PRKCA, PSMA1, PSMA2, PSMA3, PSMA4, PSMA5, PSMA6, PSMA7, PSMA8, PSMB1, PSMB10, PSMB11, PSMB2, PSMB3, PSMB4, PSMB5, PSMB6, PSMB7, PSMB8, PSMB9, PSMC1, PSMC2, PSMC3, PSMC4, PSMC5, PSMC6, PSMD1, PSMD10, PSMD11, PSMD12, PSMD13, PSMD14, PSMD2, PSMD3, PSMD4, PSMD5, PSMD6, PSMD7, PSMD8, PSMD9, PSME1, PSME2, PSME3, PSME4, PSMF1, RAC1, RBM8A, RBX1, RHOA, RNPS1, ROBO1, ROBO2, ROBO3, SLIT2, SLIT3, SOS1, SOS2, SRC, SRGAP1, SRGAP2, UBB, UBC
Column: pnas.2308635120.sapp.pdf-24-ROBO_sig

Genes (33): ACVRL1, APC, BMP6, BMPR1A, BMPR2, CHRD, ENG, EP300, GDF6, ID2, ID3, ID4, KLF10, LTBP2, MAP3K7, MAPK1, PPM1A, RAB31, RBL1, RBL2, ROCK1, RPS6KB1, SMAD1, SMAD2, SMAD5, SMAD7, TGFB3, TGFBR1, TGFBR2, THBS1, WWTR1, ZFYVE16, ZFYVE9
Column: pnas.2308635120.sapp.pdf-24-TGFB_sig

Genes (61): ARID5B, BCL6B, BHLHE22, CPEB1, CREB3L2, EBF1, EBF2, EBF3, ELF2, ELF3, ELF4, EPAS1, ERG, ESRRA, FLI1, FOXL1, FOXN3, GATA6, GRHL2, GTF2IRD1, HNF4A, HOXA10, HOXA6, HSF2, IRF6, JAZF1, KDM5B, KLF4, KLF5, KLF9, LHX6, MAFF, MAFK, MSANTD4, MTERF4, MYRF, NFKB2, NPAS1, NR1I2, OTX1, OVOL1, PITX1, POU5F1B, PPARG, RELA, SETDB2, SIX4, SMAD1, SMAD3, SOX13, SOX5, SOX6, SOX9, SP1, SP4, STAT3, STAT4, STAT5A, STAT5B, ZBTB7A, ZBTB7B
Column: pnas.2308635120.sapp.pdf-24-TF_sig

Genes (24): PTGER1, PTGER3, PTGFR, PTK2B, RYR1, RYR2, RYR3, SLC25A4, SLC25A5, SLC25A6, SLC8A1, SLC8A3, SPHK1, SPHK2, TACR1, TACR2, TBXA2R, TNNC1, TNNC2, TRHR, TRPC1, VDAC1, VDAC2, VDAC3
Column: pnas.2308635120.sapp.pdf-25-PTAFR

Genes (63): PSMD8, PTGES3, PWP1, RACK1, RAD23B, RAN, RANBP1, RFC4, RNPS1, RPL14, RPL18, RPL22, RPL34, RPL6, RPLP0, RPS10, RPS2, RPS3, RPS5, RPS6, RRM1, RRP9, RSL1D1, RUVBL2, SERBP1, SET, SF3A1, SF3B3, SNRPA, SNRPA1, SNRPB2, SNRPD1, SNRPD2, SNRPD3, SNRPG, SRM, SRPK1, SRSF1, SRSF2, SRSF3, SRSF7, SSB, SSBP1, STARD7, TARDBP, TCP1, TFDP1, TOMM70, TRA2B, TRIM28, TUFM, TXNL4A, TYMS, U2AF1, UBA2, UBE2E1, UBE2L3, USP1, VBP1, VDAC1, VDAC3, XPO1, XPOT
Column: pnas.2308635120.sapp.pdf-25-PSMD7

Paper: PMC10576078
